Paper: PMC6714386
Gene lists read by software from the paper's tables and supplementary files (Rummagene). Names were converted to human gene symbols, whatever the organism studied; row order is not kept.

Column: 12859_2019_2946_MOESM1_ESM.xls-GC_strategies-Unnamed_12
Caption: to seven reaction deletions for the 36 central carbon metabolites of the E. coli iAF**1**  GCS values for the identified GC strategies of all metabolites of the central carbon metabolism under anaerobic conditions. GC strategies with different numbers of maximally allowable reaction deletions were computed using gcOpt with the E. coli iAF1260 core model. GCS values are additionally provided for an unconstrained ATP/ADP and NADH/NAD conversion, an unhindered proton translocation reaction, as well as combinations of these relaxations. The dataset includes the respective reaction and gene deletions for each identified strategy. (XLS 87 kb)
Genes (7): MDH2 ME2 PDP1 PFN2 PHKA2 RPIA SDHD

Column: 12859_2019_2946_MOESM1_ESM.xls-GC_strategies-Unnamed_13
Genes (8): MDH2 ME2 PDP1 PFN2 PHKA2 RPE RPIA SDHD
